Paper: PMC8623929
Source: Rummagene, which extracts columns of genes from supplementary tables. Genes are given as human symbols even where the study used another organism, and not in the table's order.

Column: foods-10-02746.nxml--Code
Caption: the third section, thirty sentences were included, some of them true and others false (**Table 1**)  Myths and facts used in the questionnaireS1S2S3S4S5S6S7S8S9S10S11S12S13S14S15S16S17S18S19S20S21S22S23S24S25S26S27S28S29S30
Genes (18): RPS17, RPS18, RPS29, RPS25, RPS5, RPS21, RPS19, RPS15, FAU, RPS24, RPS26, RPS27, RPS28, PSMD1, RPS23, RPS13, RPS20, RPS16
